Paper: PMC10328906
Gene lists read by software from the paper's tables and supplementary files (Rummagene). Names were converted to human gene symbols, whatever the organism studied; row order is not kept.

Column: 401_2023_2596_MOESM2_ESM.xlsx-Sheet1-Supplementary_Table_S1_DE_genes_between_MS_lesions_and_NAWM
Caption: Supplementary file2 (XLSX 62 KB)
Genes (607): ABCA2, ABCA8, ABCC9, ABHD17B, ACER3, ACSL1, ACSS3, ACVR1C, ADAP1, ADCY5, ADGRA3, ADIPOR2, ADORA1, AEBP1, AGAP1, AGPAT4, AGTPBP1, AHDC1, AHNAK, AIF1L, AK5, AKAP12, AKAP13, ALCAM, ALDH5A1, AMER2, AMOTL1, ANAPC5, ANK3, ANKRD35, ANKRD42, ANKS1B, ANLN, ANO4, ANXA2, APBA2, APBB1, APBB2, APLP1, APOBEC3C, APOD, ARFGEF3, ARHGAP18, ARHGAP21, ARHGAP22, ARHGAP23, ARHGAP33, ARHGAP42, ARHGAP6, ARHGEF37, ARPC1B, ARRDC4, ASPA, ASPHD1, ASPNAT, ATG4C, ATP10B, ATP11A, ATP8A1, AXL, B3GAT1, BACE1, BCAS1, BCAS3, BCL2L1, BEND5, BMP8A, BOK, BTBD3, C10orf90, C12orf76, C21orf91, CA8, CADM4, CAMK1D, CAMK2N1, CAPN3, CARMIL1, CARNS1, CC2D2A, CCDC181, CCDC191, CCDC30, CCDC34, CCNE2, CCNI2, CD151, CD22, CD47, CDH19, CDIP1, CDK18, CDK19, CDK6, CDKN1C, CDS1, CEBPB, CEBPG, CELF2, CEP112, CEP89, CERCAM, CERK, CFAP210, CFAP43, CFAP44, CFAP91, CFL2, CGNL1, CHMP3, CHN2, CLASP2, CLASRP, CLCN4, CLDN11, CLDND1, CLMN, CLPTM1, CLSTN2, CLVS2, CNDP1, CNKSR3, CNTN2, CNTNAP4, COL4A5, COL6A1, COLGALT2, CPEB2, CPOX, CPT1A, CRIP2, CRLF1, CSGALNACT1, CSRP2, CST3, CTDSPL, CTNNA3, CYP2J2, CYP46A1, DAAM1, DACT3, DBN1, DDAH2, DDR2, DHRSX, DIAPH1, DIAPH2, DIP2B, DLG2, DLGAP4, DNAAF11, DNAH11, DNAH17, DNAJC6, DNAL1, DNALI1, DNM3, DOCK10, DOCK5, DOCK9, DOHH, DPYD, DPYSL5, DSEL, DUSP26, DVL2, DYSF, E2F3, EBLN2, ECHDC2, EDIL3, EGFR, EHD2, EIF4EBP2, ELAPOR2, ELK3, ELMO1, ELOVL1, EMID1, EML1, ENHO, ENOPH1, ENPP2, ENPP6, EPHB1, ERBB3, ERMN, ERO1A, EVI2A, EZR, FAM107A, FAM107B, FAM111A, FAM124A, FAM131B, FAM13C, FAM227A, FANCB, FAR1, FARP1, FAXDC2, FBLN1, FCHO1, FEZ1, FGD6, FGFR2, FILIP1, FIS1, FLNA, FMNL2, FOLH1, FOXRED1, FRMD4B, FRYL, FUT8, GARNL3, GAS7, GCA, GFAP, GJB1, GLDN, GLTP, GOLIM4, GPR137C, GPR161, GPRC5C, GPX1, GRAMD2B, GREM1, GRID1, GRM3, HAPLN2, HDAC11, HECW2, HHATL, HHIP, HIP1, HIPK1, HIPK3, HLA-E, HR, HS3ST5, HSPA2, ICOSLG, ID1, IFT54, IFT57, IGFBP5, IGSF11, IL1RAPL1, INHBB, INPP5A, ITIH5, ITPRIPL2, JAG1, JDP2, JPT2, KANK2, KCNJ2, KCNJ9, KIAA1671, KIAA1755, KIF3B, KIRREL3, KLHL2, KLHL32, KLHL4, KNDC1, KRAS, LACC1, LAMP2, LANCL2, LARP6, LAYN, LDB3, LDLRAP1, LGALS3, LGALS3BP, LHPP, LMO3, LPAR1, LPGAT1, LPP, LRP2, LRRC63, LRRC8D, LRRFIP1, LSS, LUZP1, MAG, MAGI3, MAL, MAN2A1, MAN2A2, MAP3K20, MAP4K4, MAP4K5, MAP6D1, MAP7, MAP7D1, MARCHF1, MARK1, MAST4, MBNL2, MBP, MED12L, MEF2C, MEIS1, MFSD6, MINDY1, MOBP, MOG, MOK, MOSPD2, MRO, MRPL48, MSN, MSRB3, MT1F, MT1G, MTA3, MTRR, MTUS1, MVB12B, MVK, MYBPC1, MYH10, MYOF, MYOT, N4BP2, NDRG1, NDUFS7, NECAB1, NEK11, NES, NFATC2, NICOL1, NINJ2, NIPA1, NIPAL3, NKAIN2, NKAPL, NKX6-2, NME4, NPHP3, NR2F1, NSMCE4A, NT5DC1, NTRK3, NUPR1, NXPE3, OSBPL1A, OSBPL3, OSBPL6, PACS2, PAK1, PALLD, PALMD, PAQR6, PAQR8, PARD3, PARD3B, PARP14, PARVA, PAX6, PAXIP1, PBDC1, PCSK6, PDE11A, PDE1C, PDE4A, PDE6B, PDE7B, PDE8A, PDP1, PDXK, PEG10, PEX5L, PGAP2, PHACTR2, PHLDB1, PHLPP1, PHYHD1, PIEZO2, PIGM, PIP4K2A, PKP4, PLAAT3, PLCB4, PLCE1, PLCL1, PLD1, PLEC, PLEKHH1, PLIN3, PLP1, PLPP2, PLXNB3, POPDC3, POU2F2, PPFIBP2, PPP1R14A, PPP1R1A, PPP1R3C, PPP2R3A, PRCP, PRDM8, PRELP, PRKCSH, PROX1, PRR11, PRR18, PRRG1, PRUNE2, PSEN1, PSME3, PTH1R, PTK2, PTMS, PTPDC1, PTPN14, PTPRD, PTPRK, PXK, PXN, QDPR, R3HCC1, RAB33A, RAB40B, RANBP3L, RAP1GDS1, RAPGEF5, RAPGEF6, RASGRF1, RASGRF2, RASGRP3, RASSF2, RBMS3, RBP7, REEP2, REEP3, REPS2, RGL2, RHBDL2, RHOC, RIPOR1, RIPOR2, RNASE1, RNF125, RNF144A, RNF19A, RNF220, RPGR, RPS6KB2, RSPH3, RTKN, RTN4, RYR1, S1PR5, SAMD12, SAR1B, SCARB2, SEC14L5, SECISBP2L, SELENBP1, SEMA3B, SEMA4D, SEPTIN11, SEPTIN4, SEPTIN9, SERPINI1, SESN3, SFRP1, SFXN5, SGCD, SGK2, SGMS2, SH3BGRL2, SH3GL3, SH3RF3, SH3TC2, SHC4, SHROOM4, SHTN1, SIK3, SIRT2, SLAIN1, SLC12A2, SLC22A23, SLC24A2, SLC35B3, SLC3A2, SLC44A1, SLC48A1, SLC5A11, SLC7A11, SLC7A5, SLCO1A2, SLCO3A1, SLITRK2, SMIM10, SMS, SNX22, SNX6, SORBS2, SORT1, SPATA33, SPEF2, SPN, SPOCK1, SPOCK2, SPOCK3, SPTAN1, SPTLC2, SQLE, ST18, STK33, STMN1, STOX2, SYF2, SYMPK, SYNE2, SYNGR2, SYNJ2, SYNPO, SYNPO2, SYT9, TAF5L, TARS3, TBC1D12, TCEAL2, TCEAL5, TCEAL6, TCP11L2, TENM4, TF, TGFA, TIMP3, TLE1, TLE3, TLR4, TMC7, TMCC2, TMCC3, TMEFF2, TMEM125, TMEM144, TMEM150C, TMEM151A, TMEM165, TMEM220, TMEM235, TMEM47, TMEM63A, TMEM64, TMTC2, TMTC4, TNFRSF1A, TPD52, TPM1, TPM2, TPPP, TRAFD1, TRAPPC10, TRPM6, TSEN15, TSHZ2, TTLL7, TTYH2, TUBB4A, TULP4, TYRO3, TYW5, UBA3, UBE2G1, UGT8, ULK3, UNC5C, UNC93B1, UNG, USP30, USP31, USP32, USP53, USP54, USP6, UTRN, VCL, VLDLR, VOPP1, VWA1, WASF3, WWTR1, YAP1, YPEL2, ZDHHC11B, ZDHHC20, ZDHHC9, ZEB1, ZEB2, ZNF146, ZNF346, ZNF503, ZNF536, ZNF708, ZNF738, ZSWIM6

Column: 401_2023_2596_MOESM4_ESM.xlsx-Sheet1-Supplementary_Table_S3_Pearson_s_correlation_analysis_between_expression_and_methylation_values
Caption: Supplementary file4 (XLSX 488 KB)
Genes (506): ABCA2, ABCA8, ABCC9, ABHD17B, ACER3, ACSL1, ACSS3, ACVR1C, ADAP1, ADCY5, ADIPOR2, ADORA1, AEBP1, AGAP1, AGPAT4, AGTPBP1, AHDC1, AHNAK, AIF1L, AK5, AKAP12, AKAP13, ALCAM, ALDH5A1, AMER2, AMOTL1, ANAPC5, ANK3, ANKRD42, ANKS1B, ANLN, ANO4, ANXA2, APBA2, APBB1, APBB2, APLP1, APOBEC3C, APOD, ARHGAP18, ARHGAP21, ARHGAP22, ARHGAP23, ARHGAP33, ARHGAP42, ARHGEF37, ARPC1B, ARRDC4, ASPA, ASPHD1, ASPNAT, ATG4C, ATP10B, ATP11A, ATP8A1, AXL, B3GAT1, BACE1, BCAS1, BCAS3, BCL2L1, BEND5, BMP8A, BOK, BTBD3, C10orf90, C12orf76, C21orf91, CA8, CADM4, CAMK1D, CAMK2N1, CAPN3, CARNS1, CC2D2A, CCDC34, CCNE2, CCNI2, CD151, CD47, CDH19, CDIP1, CDK18, CDK19, CDK6, CDKN1C, CDS1, CEBPB, CEBPG, CELF2, CEP112, CERCAM, CERK, CFAP210, CFAP91, CFL2, CGNL1, CHN2, CLASP2, CLASRP, CLDN11, CLDND1, CLMN, CLPTM1, CLSTN2, CLVS2, CNDP1, CNKSR3, CNTN2, CNTNAP4, COL6A1, COLGALT2, CPOX, CPT1A, CRIP2, CRLF1, CSGALNACT1, CSRP2, CST3, CTDSPL, CTNNA3, CYP2J2, DAAM1, DACT3, DBN1, DDAH2, DDR2, DIAPH1, DIP2B, DLG2, DLGAP4, DNAAF11, DNAH11, DNAH17, DNAJC6, DNALI1, DNM3, DOCK10, DOCK5, DOCK9, DOHH, DPYD, DPYSL5, DSEL, DUSP26, DVL2, DYSF, E2F3, EDIL3, EGFR, EHD2, EIF4EBP2, ELAPOR2, ELK3, ELMO1, ELOVL1, EMID1, EML1, ENHO, ENPP2, ENPP6, EPHB1, ERBB3, ERMN, EVI2A, EZR, FAM107A, FAM107B, FAM111A, FAM124A, FAM131B, FAM13C, FAM227A, FAR1, FARP1, FAXDC2, FBLN1, FCHO1, FEZ1, FGD6, FGFR2, FILIP1, FIS1, FMNL2, FOLH1, FRMD4B, FRYL, FUT8, GARNL3, GAS7, GFAP, GLDN, GLTP, GOLIM4, GPR137C, GPR161, GPRC5C, GPX1, GREM1, GRID1, GRM3, HAPLN2, HDAC11, HECW2, HHATL, HHIP, HIP1, HIPK1, HIPK3, HR, HS3ST5, HSPA2, ICOSLG, ID1, IFT54, IGFBP5, IGSF11, INHBB, INPP5A, ITIH5, ITPRIPL2, JDP2, KANK2, KCNJ2, KIAA1671, KIAA1755, KIF3B, KIRREL3, KLHL2, KLHL32, KNDC1, KRAS, LACC1, LANCL2, LARP6, LAYN, LDB3, LDLRAP1, LGALS3, LHPP, LMO3, LPAR1, LPGAT1, LPP, LRP2, LRRC63, LRRC8D, LRRFIP1, LSS, LUZP1, MAG, MAGI3, MAL, MAN2A1, MAN2A2, MAP4K4, MAP4K5, MAP6D1, MAP7, MAP7D1, MAST4, MBNL2, MBP, MED12L, MEF2C, MEIS1, MFSD6, MOBP, MOG, MOK, MRO, MRPL48, MSRB3, MT1G, MTA3, MTRR, MTUS1, MVB12B, MVK, MYBPC1, MYH10, MYOF, N4BP2, NDRG1, NDUFS7, NECAB1, NEK11, NES, NFATC2, NINJ2, NIPA1, NIPAL3, NKAIN2, NPHP3, NR2F1, NT5DC1, NTRK3, NUPR1, NXPE3, OSBPL1A, OSBPL3, OSBPL6, PACS2, PALLD, PALMD, PAQR8, PARD3, PARD3B, PARP14, PARVA, PAX6, PAXIP1, PCSK6, PDE11A, PDE1C, PDE6B, PDE7B, PDE8A, PDP1, PDXK, PEX5L, PGAP2, PHACTR2, PHLDB1, PHLPP1, PHYHD1, PIEZO2, PIGM, PIP4K2A, PKP4, PLCB4, PLCE1, PLCL1, PLD1, PLEC, PLEKHH1, PLIN3, POPDC3, PPFIBP2, PPP1R14A, PPP1R1A, PPP1R3C, PPP2R3A, PRCP, PRELP, PRKCSH, PROX1, PRR18, PRUNE2, PSEN1, PTK2, PTMS, PTPDC1, PTPN14, PTPRD, PTPRK, PXK, PXN, QDPR, RAB40B, RANBP3L, RAP1GDS1, RAPGEF5, RAPGEF6, RASGRF1, RASGRF2, RASGRP3, RASSF2, RBMS3, RBP7, REEP3, RGL2, RHBDL2, RHOC, RNASE1, RNF125, RNF144A, RNF19A, RNF220, RPS6KB2, RSPH3, RTKN, RTN4, RYR1, S1PR5, SAMD12, SCARB2, SEC14L5, SECISBP2L, SELENBP1, SEMA3B, SEMA4D, SERPINI1, SESN3, SFRP1, SFXN5, SGCD, SGK2, SGMS2, SH3BGRL2, SH3GL3, SH3RF3, SH3TC2, SHC4, SIK3, SIRT2, SLAIN1, SLC12A2, SLC22A23, SLC24A2, SLC3A2, SLC44A1, SLC48A1, SLC5A11, SLC7A11, SLC7A5, SLCO1A2, SLCO3A1, SNX22, SNX6, SORBS2, SORT1, SPEF2, SPOCK1, SPOCK2, SPOCK3, SPTAN1, SPTLC2, ST18, STK33, STMN1, STOX2, SYF2, SYMPK, SYNE2, SYNGR2, SYNJ2, SYNPO, SYNPO2, SYT9, TAF5L, TBC1D12, TCP11L2, TENM4, TF, TGFA, TIMP3, TLE1, TLE3, TLR4, TMC7, TMCC2, TMCC3, TMEFF2, TMEM125, TMEM144, TMEM150C, TMEM151A, TMEM165, TMEM220, TMEM235, TMEM63A, TMEM64, TMTC2, TMTC4, TNFRSF1A, TPD52, TPM1, TPPP, TRAFD1, TRAPPC10, TRPM6, TSHZ2, TTLL7, TTYH2, TUBB4A, TULP4, TYRO3, TYW5, UBA3, UBE2G1, UGT8, UNC5C, UNC93B1, UNG, USP30, USP31, USP32, USP53, USP54, UTRN, VCL, VLDLR, VOPP1, VWA1, WASF3, WWTR1, YAP1, YPEL2, ZDHHC20, ZEB1, ZEB2, ZNF146, ZNF503, ZNF536, ZSWIM6
